Paper: PMC11954797 (part 1 of 3)
Gene lists read by software from the paper's tables and supplementary files (Rummagene). Names were converted to human gene symbols, whatever the organism studied; row order is not kept.

Column: mmc4.xlsx-CD45_cells-gene
Genes (2070): COX7B HM13 RGS14 ATOX1 RASA3 BLTP1 CTSA GLS2 SELENOT CD72 LGMN ROMO1 LSM3 HSPB9 COPE NUTF2 SASS6 RAB7A UBR5 PDIA4 UPF2 PTPRE NDUFA12 KRAS RPL10A SMARCE1 TXNDC9 SGPL1 HIF1A TET2 NHERF1 DNAJB4 DAP LAMTOR5 LGALS3 PLBD1 MAFB MT-ATP6 EOMES ZAP70 CMIP ZFAND6 HBA1 RP2 IRF2 IL16 MACO1 PSMA1 CXCR5 RPS17 RBBP6 TPM3 MARCKS MTMR2 ATP5F1D PPM1E TMEM183A TMED3 MAPK3 FYN NDUFB5 SUDS3 LSM14A CXCL13 SAT1 RAB20 BCL6 ERP29 ZNF593 VAPA CCNL1 SH3KBP1 UNC13D SDF2L1 GM2A NIPA1 UHMK1 LAMTOR2 CDKN2A RBIS PCNA RPLP1 RTF2 HNRNPH2 UFM1 NOB1 SERTAD2 FOXN2 ABCC4 LY6E IKBKE INPP5D MAPK4 C1QC GNE HIVEP1 DENND1B HERC1 WSB1 EHBP1 CDK2 SSR2 EDEM1 KLF2 FYB1 NRIP1 ATP5MK SYNCRIP SLC4A1 TMSB4X SH2D6 TF RFFL RC3H1 MDN1 CTSB RNF130 CD1C REEP5 NDUFB4 COPA MCTP2 TMOD3 SUMO1 SMIM14 SAP18 TLE4 IFI30 IFNGR2 CBLB ELF1 GP1BB LAT2 LMAN1L RPLP2 TMEM214 HOPX TMEM154 NUCKS1 STAT3 PIAS1 S1PR1 SLC25A6 NDUFS8 MYL6 DDX6 CCND1 ZFHX3 RAB43 ZBTB38 RANBP9 UPF1 AHCYL1 SLBP COX6A1 CDK6 DNAJB2 RPS21 PLD4 PNISR NDUFA5 GHITM ARHGDIB SNRPA1 BIRC3 HNRNPDL UBALD1 TFDP2 ITPR2 RAB10 MYC POU2F1 DGKZ SH3PXD2A MDK ODC1 P4HB RAP1GAP2 CCT5 TAX1BP3 R3HDM1 MARCKSL1 NBL1 IL5RA CCDC134 MRPS33 SPIC GPX4 RPL36AL EIF3E SCG5 SMARCA2 HNRNPD PALD1 IRAG2 ALCAM CENPF PLEKHA3 CAB39 MPC2 OASL ZBTB46 NMRK2 EDARADD GLRX5 MTPAP LCP1 ADK HMCES SEC14L1 ERP44 SAXO6 PLEK RIF1 RPL37 ANAPC15 CCL1 SSR3 ZC3H8 ITPR1 AIF1L TFB2M MED7 GIT2 SIPA1L1 IER3IP1 OSTC UBASH3A GOLGA4 SCPEP1 FXYD6 SLC25A5 CNOT2 RIPK1 TGFBI TNFRSF21 NAP1L1 RPS27 SGMS2 GNAI1 DSN1 FBRSL1 IRF7 MAP3K7 EAF2 SDCBP CRIP1 BTG1 DIAPH2 NRP1 CD79B HNRNPR INSIG2 TCF3 USP15 DUSP7 H2AZ2 PSMB4 CIB4 SRPRA COX7C DPYSL4 DOK3 URM1 BLK PFDN6 CHCHD10 GATM CCDC50 SNX10 MRPL51 PLSCR1 BUD31 SEPTIN5 VPS29 SDC4 RNASE6 LBR EEF2 OTUB1 ITGB2 VCL CRLF2 TPP1 TGFBR2 DCUN1D5 UBA52 CYRIB UBXN2A PCMTD1 FOXO1 TAL1 SLA ADAM10 FGD4 ATP6V0E1 RILPL2 RSBN1L UBFD1 ARL1 PLEKHO1 RNASET2 BCL2A1 PTGS2 NOP58 SLC38A6 SSRP1 PDLIM5 ISCU CSRP1 KIF11 NDUFB6 BRI3 FUCA1 KCNMB1 ACP5 B3GNT5 GRK3 SPCS3 AHR SLC7A5 SREBF1 CUL3 DUSP10 UBE2O MARCHF1 LFNG CRYM SMC4 FNBP1 ANXA1 IL1B RNF19B CHD7 NSA2 GRP ECHDC3 SET RPS15A RPS16 ERN1 STIM2 DPYSL2 TRAF3 MED9 SRP14 RAD21 TBK1 ANAPC16 EIF3F SAR1A G2E3 MRPS11 TNFRSF25 STK32C CMPK2 PALS2 COXFA4 AHI1 DAD1 PLEKHA1 TAOK3 TMEM43 TPI1 TASOR THYN1 RIOK3 RAB6A RUFY1 DDX3X PRDX1 ATP1B1 RNF141 SDHD SETD5 PAIP2B ANKRD44 CYRIA PDIA6 SERF2 ACOT9 C1QB LRCH3 EIF3L RPL31 ATP1B3 LIMD1 RNASEK EMP1 BNIP3L ARID5B UQCRHL SPTBN1 ABCG1 CSNK1G1 RPS6 BLCAP MT-CO3 CEBPZ RPN2 P2RX4 BRD1 BRD2 COX14 BRCA2 COQ10A FOXG1 MCFD2 SPTY2D1 GDI1 SCAF11 COXFA4L3 MAST4 GNAI2 MRPL34 GNB1 ATF4 RBP5 FAS TP73 PLOD2 FHL3 MCM6 ST7 PTPRJ SLC4A2 BANK1 RASSF1 UBL5 NAP1L4 SLC38A2 CD300LG WASL TCF12 PTRH2 PSMB7 GNG10 SNX22 GATA3 HK2 CTSH RBPJ SMPD1 TP53INP1 EIF5 ARID4B COX7A2L RHOQ ATP5F1B ARAP2 VAMP3 PSMA3 CASP3 UCK1 IKZF1 ATP6V0A1 PIGBOS1 KIAA0319L S100A12 GORASP2 PRKAR1A ANXA11 TSC22D4 ARF1 RPS4Y1 SKA2 FLNB CCNG2 AP2S1 MPP1 PTPN6 TNFSF8 C3 DCLRE1A SSBP3 CNN2 CELF1 ZEB1 RPL36 INPP5F KPNA4 CANX BHLHE41 RPL22 CCL4 RGS3 PIK3R5 CYTH1 H2AZ1 EIF4EBP1 WBP1L DIPK1A ATP6V1A BTF3 ENAH NKTR DERL3 VPS13D AK1 PSAP CARD11 CAPZA2 PRR5 CSTA SNRPD3 NEDD9 FMC1 PPIL1 QSOX1 CCND2 PDE7B RORC KIAA1143 MAP4K4 VAV2 TOP2B CNIH1 PPP1R16B ATF3 SNRPN STX2 ARHGEF3 DNAJA1 CD247 EIF1 RNF11 EZR NFATC3 IGFBP7 SYTL1 MRPS2 CDK2AP2 SMC3 SAR1B EML4 SIRT1 RASGEF1A SH3BGRL NT5C3A SDF4 PDIA5 B3GNT2 NDUFAF8 LITAF MERTK ADAMTS1 GRK2 CHAC1 HSP90B1 RPN1 NR1H3 HSD17B7 PIK3CB MICOS10 PLCG1 MYO1G GPATCH8 PRKD3 HMGB3 OXCT1 TNFRSF4 VAC14 MSL1 SRP19 HDLBP TNFAIP3 HIPK2 PGAM1 ANP32E TMEM131 RWDD1 RFTN2 PKN2 ARPC1B FOXP1 RAN TMEM181 MYO9B RASSF2 CD80 FAM185A PCSK7 RPS7 WBP4 CD44 FAM174A RASGRP3 KLHL6 ANKRD17 IFIT5 MT-ND3 GCLM FBXL2 IFRD1 EIF5A2 CCDC12 USP45 SPC25 RPS27A KGD4 RUVBL2 PPIB MRPL43 RNLS TUBB2B TNIP2 OSBPL3 ARL6IP5 RPL23 ARF6 ABCC5 MARK3 KLF10 PIM3 PPP2R2D UACA CD3E NCOR2 KMT2E GNPTAB CD83 RPS3A ADH4 ARHGAP27 TMEM140 RMC1 ZEB2 PTDSS1 RUBCNL SIVA1 NDUFA13 SOS2 POMP NUDT16L1 ZC3H13 EXOC3 FKBP5 BRD3 SRSF5 GMPPB DCP2 IL10RA C1QBP COPG1 JCHAIN CFAP20 YBX3 PPIA ADGRG2 RUNX1 IL2RB RPS28 FRYL PHKG1 JUND MTMR3 TNFAIP2 NMT2 RPL23A UQCRFS1 CSK BTBD19 NACA ILK PSMD9 CCR5 NDUFA6 NUS1 ENY2 SNU13 RACK1 BZW1 RHOA CDC25B SERBP1 MAP3K1 CDK17 CD7 PTGDR DNAJC15 FMNL1 SERPINB10 GSN PDLIM1 STX8 SSR1 NDUFB1 PDGFB CD28 TARDBP EEPD1 RBM38 ABCC1 MGST3 CNTNAP1 ASPM CNPY3 MT-ND6 MT-ND4 SERPINI1 RPS3 BATF RRM2 LDLRAD4 AKR1B1 PPP1R10 FYCO1 SATB1 SPDL1 CA2 ANKRD11 HSPA5 LAPTM4A BZW2 HIPK3 INSIG1 SLC4A7 MFAP1 ATP6V1B2 MYCBP2 ELOVL5 FEN1 INSRR SLC29A4 CDCA4 CSNK1A1 CD164 OSBPL9 APLP2 HDAC7 CDK11B MDH2 AMD1 MAML2 TUBA3E STOM LRP3 CAPZB BTK MIF TIMP3 CXCR4 TIAM2 COTL1 MITF RASGRP1 SMC2 DDOST ARHGEF18 FERMT1 DEK TRIO WDFY3 PRKCD HTR2A RBMS1 NFKBIA CTDP1 IL10RB CSF1R STK17B RPL9 MBP SUB1 YWHAG LASP1 BLVRA PSMA7 OSTF1 TMBIM6 RNF19A BIRC6 RPL29 YTHDC1 SPATS2L RANGAP1 HVCN1 EIF3H MRPL18 NCF4 DIDO1 IBTK CDC42SE1 ESD SOX5 HMGN1 DTX1 TRAF5 GZMA DCLK3 STARD3NL PBRM1 TMEM41B KIFBP LY86 PSMA4 GPC4 NET1 VSIG4 SZRD1 XBP1 RAB29 CALML4 RNF139 SIL1 NDUFA1 CTSZ UBE2F SPOPL SERINC1 FCER1G CTBP1 ERO1A ITGB1 ANO5 YWHAB CDKN1B LAMP1 TMEM263 SNTB1 FTH1 PRELID3B TFPI ARHGEF9 XPO1 PREX1 ACSL1 CXCL8 NFKBIZ LRBA NME2 TGIF1 TASL NUCB2 RAPGEF2 MMD RRAS WDR5B CDC42 CD48 PLEKHA2 PHF3 MAP1LC3B GOLGB1 CLCN5 KANSL2 BAZ2B SF3B6 ATIC DNAJC3 RPL35A SPSB1 TAX1BP1 F2RL1 CYCS TWF2 UBE2H EIF3G CTSD ENPP4 POLR2L KPNB1 RPL6 CRY1 ATAD5 RPL12 NEURL1 INO80 H3-3B PGD MAP3K8 IKZF2 CLK1 NELFA MARCHF6 JAK3 HSBP1 GP9 DOCK2 MYL12B BIN2 SLC17A9 HPCAL1 ZCCHC7 P4HTM CSE1L RBMXL1 DUSP1 DEF6 RAC1 ERRFI1 ZFYVE26 GNAI3 ARRDC2 ANP32B RPL17 ANKRD52 DNAJB14 ATP6AP2 LBH FASLG ETV6 MTG1 PHF12 CAPZA1 SH3BGRL3 AKTIP ADIPOQ ERCC6 ZFAND2A EHD3 SDF2 ZFP36L1 TMPO HINT2 PROM1 NDC80 TOMM20 DCTN2 CD5 SSU72 STAMBPL1 FBXW7 ARF4 IRAK2 PPDPF WDR3 MOB3A RNH1 SH2D1A IL20RA CCR2 RAB14 AIMP1 ANKMY2 SSBP1 SUCO UBE2J1 PRDX6 TXN TBXAS1 MTHFD2 UBQLN4 VPREB3 TIMM17B PTPN2 DNAJA4 ARPC4 PWWP2B R3HDM4 GATA2 CCNB1 RGS9 PAPSS1 QDPR HNRNPA3 FAR1 IL1R2 FKBP1A WNK1 U2AF1 CD81 EIF2AK3 TOP2A GPR183 NUDT21 DRAP1 TMEM106B CALHM5 BIRC5 CLIC2 CHMP1B STK26 COMMD4 SKP1 RUNX2 MT-ND1 CD38 MATR3 PSMD7 SLC25A3 MANF PPIL4 SFT2D1 KLF6 OAZ2 LMF2 TLR4 RAB5C DSTN ITM2A NCOA7 EIF4G3 ROCK1 CHD2 SAMSN1 ATP6V1E1 TOMM7 NDUFB7 UHRF1 ZFP92 RPLP0 IRF2BP2 RPL30 HAVCR1 TIPARP GPR65 MIS18BP1 TGM4 CNST UBE2D3 ST8SIA4 SWAP70 MRPL33 SYTL3 SLIRP CCN1 RFC2 CCNG1 DBI RASAL2 MT-CYB TXNDC5 LDHB SEC61B MARCHF5 NRN1L SPEN NUCLEOLIN TMEM175 NDUFA8 DDRGK1 NRK SMNDC1 GTF2H5 HECTD1 PLCG2 S100A10 HLA-DMA TCERG1 ETS1 TESC IWS1 IL7R TIAM1 BATF3 ARPC5 RPL5 PPFIBP1 KIF15 JAK1 ATP5MF EFHD1 ATP6V1G1 METTL24 SPART NDUFS5 USP6NL VCPIP1 CTLA4 SNRPD1 ALG12 CNBP DENND5B FAM107B MILR1 KLHL18 RHEB RPL13 OGDH PPARD LUC7L3 TENT5C ROCK2 NUAK1 THOC7 TUBB6 ST3GAL2 CDK1 SH3BP5 EIF3M MAP7D3 FNIP1 NASP RPL37A EVL RPL8 SNCAIP ARFIP1 TPM4 MOB1A TMEM39A ST6GAL1 MIA3 RAPGEF1 RPL35 DOCK11 REEP1 NCK1 SYNGR3 BID TRAF3IP3 LYAR RPP38 MYO5A TBL1X CYBA CADM1 MGAT3 S100A6 ACTB PRELID1 DOK1 LLPH PTPRA MAFF COPZ1 ZP1 TNRC6B ARL4C CHMP7 IRF8 NDUFV2 SEH1L YIPF5 PRNP PDCD4 CMKLR1 IL18R1 MRPL13 UQCR10 TMEM120A PELI3 TMEM208 RAB1B ARIH1 UBE2G2 SDE2 TRIB2 DCBLD2 ARHGAP45 TCOF1 SMIM20 SMAP1 ACAT1 SLC40A1 IFNAR1 OGT ACAP1 CLINT1 COX17 SBNO2 MRPL54 SRSF6 DAPK1 AKAP17A CALR PIK3CD ATL2 LRRK2 GRAPL ANTXR2 TNFSF13B SYNE1 PCNT CDC42SE2 LY75 POLR1D METTL16 S100A4 CORO1C ATP6V0C ASPG HYCC1 FLI1 PIM1 CREG1 IRF1 PMAIP1 XPO7 CREBL2 STAG2 MRPL50 ELMO1 PLIN2 MAPRE1 GAPDH LYZ SEC24A EBAG9 EIF4EBP2 SEPTIN7 SMIM19 ANKRD16 WIPF1 MGAT4A FBXO34 HDGF CALM1 WDR82 UBE2N REEP3 DNAL4 AGTR2 TLR7 MYO1F PSMB1 USP1 ARID3A BORCS6 HSPA2 MCAT PTAFR USP47 COG7 TPD52L2 BNIP3 ASNS E2F1 RAB3GAP2 IL2RG ATP2A2 MT-CO2 JPT1 MTPN ST6GALNAC4 PUM1 FARP2 NSD3 TBC1D9 ITPRID2 MRPL28 ATP5F1C EBF1 RBM3 KIF18A DENND3 STX7 OAF BCL11B JMJD1C CSF1 XCL1 YWHAQ LIMK1 HSCB RAC2 GRAP2 ZYX IGF2BP3 ARPC2 TXN2 ARHGEF12 MRPL23 RFC1 TLN1 RBX1 TBL1XR1 SVIL MCL1 ANKRD13A EIF4B TSC22D1 EFHD2 MARCO H3-5 COPS2 MYLIP DNAJB9 UBE2C MT-ND5 DDX17 TPD52 VMP1 PLEKHB2 RPL11 FOXK1 KMT2C SRP68 RELL1 EZH2 TMEM87A LAMTOR3 JUN PNRC2 PLAC8 DNASE1L3 MID1IP1 CSRNP1 SRSF11 RAB8B EIF3D MIDN MTMR10 GALNT1 UBE2R2 NDUFC2 NDUFS7 RASSF3 BASP1 PRXL2A PDIA3 PSIP1 ATP5PD FKBP11 CD47 SAP30 EIF2S2 GMNN TPM2 TAGAP USP36 GFPT2 PSMA5 NCOA3 ALDOC THEMIS2 TMEM268 RPL18A GNL3 TBC1D15 P2RX5 ARHGAP21 MTSS1 NFE2L2 COPS9 TCP1 NOL9 RFC5 BTF3L4 NDUFB8 NBEAL2 ENSA HYPK ITM2B MXD4 FGD3 ITGAV PPP1CC VIM ADSL FSBP GNAS MCF2L LY96 MRTFA TPX2 TUBA1B NINJ1 VPS25 RPS20 RAB7B ARHGAP24 SF3B5 ACTN1 PRCP RPL22L1 LYN SKAP2 STT3A CDKN1A TALDO1 GPR157 NUP88 LMAN2 CREBRF BCL2L1 CCDC88A EDEM3 ITGA4 HMGB1 PAX5 HMGCR YWHAZ OAT GAB1 MGAT5 ERLEC1 IFI6 BIK GRN KDM4B UXS1 TUBB4B AGO3 GPR137B GNS YIPF1 KPNA6 PDE4B CARMIL2 NCALD CNTRL RRS1 ZNF644 RAB27A CACYBP CTTN PTEN SFPQ LRP12 SLC41A1 MEF2D ATP13A2 TOMM22 ARHGAP12 LPIN2 FUBP1 TGFB1 MT4 MXD1 NDFIP1 CD74 CMTM3 USP25 RPL32 STMP1 CETN3 SLC25A24 CCDC88C RAB11FIP4 PSMA2 PIGY ZNF609 MMGT1 CHST2 CDR2 SHTN1 FASN VBP1 ERGIC1 SLC66A1 SLC35A1 TIMD4 TAPBP LDHA CKAP5 SNX9 ERH WSB2 SLC6A6 PAIP1 BEND7 CCND3 SEMA4D RASA2 ATP5PF PHIP RPL7 PTBP1 NUSAP1 EFL1 PIK3R1 CSNK1D FN1 SMCHD1 RAD23A SLC20A2 TM7SF3 KIAA1671 PSMB3 STAT5A PNN KIAA0232 IFNG TRIP11 RPS12 INCENP MRPL35 ASS1 COX5A CD99 NEIL1 CYP51A1 NPC2 TKT GRK4 DAPP1 BTG2 RSAD2 APBB1IP CARHSP1 ELOF1 F13A1 TMED2 SNRPE SGK1 LIMS1 EIF3I RPS29 SLC1A4 ANXA2 HCLS1 CST3 INPP4A RPS15 PPA1 YBX1 FHOD1 LRR1 PPP1R12A RGS18 GNG2 ICOS ITGB3 ATP2B1 RPL7A HSPD1 DUSP14 ALYREF ARHGAP30 RBM26 SKI PPP2CA RCAN1 LEF1 COA6 RPS8 TRABD POU2AF1 MAIP1 ZFAND5 P2RY6 CUL5 EIF5B NDUFB10 PYGL EDF1 PIP4K2A CALM2 SQSTM1 RFC4 DHX36 MICAL2 FOS NEK6 NADK TNFRSF1B RAB5A TNIP1 CALCA RPL4 TUBB1 HYOU1 CHMP4B SPTAN1 SEC11C SLC35E3 RREB1 TACC3 ZDHHC17 TTYH3 SLC9A6 ATP2B4 RPS26 NDUFS2 RDX WWP1 ARPC3 CPNE8 MRPS12 FICD SLC22A3 ATP5ME CTSV ATRN AZIN1 HERPUD1 RASAL1 IP6K2 METTL6 RRBP1 CEBPD ZNF706 MT-ND2 MAP2K3 RPL39L RPL27A CSRP2 S100A11 TK1 GNA13 ST3GAL6 DOT1L TRAM1L1 CCR7 CDC42EP4 TNFRSF9 RBM10 NR4A2 PRDX3 PCF11 SMDT1 RCSD1 UQCRQ ATAD2B AFTPH COMMD5 ARCN1 CORO7 PSTPIP1 RPL34 RPL3 UBE2L3 PLCL2 UBL3 ACSL3 CYBC1 LRRFIP2 UBLCP1 ANXA5 MRPL12 OAZ1 SURF4 TIMP2 ATP1A1 WEE1 PMP22 RER1 SNRNP27 BRWD1 SYF2 PSMC2 CD8A ACSBG2 GRB2 CYTIP DKC1 SCIN WDR1 STXBP1 CDC42BPB EP300 SLC23A2 MPL FBXW11 VPS37B CTSC C5orf24 CEBPZOS WAPL SELENOS SIAH2 PRKD1 EIF2S3 ENO1 CBX3 RUNX3 RBM24 COX4I1 ZNFX1 C1D PSMD2 MPHOSPH8 PTP4A1 IL2RA MEF2A AHCY RBM17 HNRNPA2B1 PSMB6 SNRPF IL1RAP ACTR3 B2M STK40 PACSIN2 MAFK BRCA1 CRELD2 NR4A1 REV3L TOX2 FBXO38 CD200 CSTB LAMP3 MAP3K5 C1QA PPT1 KTN1 STK10 SNRPD2 ASAH1 DUT CCT7 EVI2A CREM UBB HP1BP3 SLC66A3 VDAC2 BAZ1B HJURP CITED4 BTBD1 CBFA2T3 EPB41 CENPM GADD45B BPNT2 ATP5MC3 NRBP1 GLCCI1 TARP RELT CNOT1 ACP1 STIM1 PDE4D SMAP2 DNAAF9 DNMT3A NCAPD2 PLS3 PYCR1 RGS20 RPS2 ELL SIPA1L2 AICDA NOP56 SOD1 LETM1 SINHCAF GSTM3 PHB1 BAK1 CHAF1A TCEA1 ERN2 EPS15 HS6ST1 AKAP9 SLC45A3 IGF1R MBNL1 ICOSLG RARA SUMO3 PFDN4 PIK3R6 JARID2 SERINC3 ABTB3 STAB1 ISCA1 PARVB KLHL36 HSPA8 TSPAN14 IL18 RPL14 MGAT2 TMF1 STMN1 EEF1A1 ASCC1 HELLS RAB3A TRAF1 UBE2Q2 HMGB2 PGRMC2 IFI27L2 CALU DUSP12 CCNI GLT1D1 VAV3 ARHGAP29 TMED10 RPL27 RPS14 JAK2 TRMT61A REL PRDX4 COX6C NFKB1 SUPT5H PFKP RPL26L1 SRI ASH1L STAT4 NUB1 EXOC6 CTSS MRPS24 CD63 ACTG1 C10orf71 CKAP4 RAB9B AKAP1 PTP4A2 TMEM64 HDAC4 SH3BP2 RAB11A NDUFAB1 RPS23 SOCS3 ACBD3 KIF4B TNS1 ETS2 ARHGAP11B LCP2 TMEM258 SIK1 HERC2 UBE2S BAG5 RNF13 PLAU SLC16A3 RBPMS2 RPL38 KPNA2 ATP5MC1 UBE2E1 PPIH DPM2 SP1 UQCRC2 HAGH SELENOK SLC35B1 ID2 RMI2 ZBTB1 NT5C2 LIMD2 PPP2R5A CYB5R1 TOMM6 NPM1 NOTCH2 ADCY7 HNRNPU SF3B1 ARGLU1 ADD3 LPAR5 PTPRC IQGAP2 PPP1CA RAP1B HPRT1 RPL21 ZC3H12C TNIK MRPL17 AP3S2 TSPAN3 NDUFS4 PSMB2 AP1S2 BHLHE40 PGK2 AKIRIN2 CLIP1 MMP9 BIN1 PACS2 GTF2B RSRP1 GSTM2 LMNA CCPG1 EEF1D MRAS BCL2L10 GPX1 BSG MPHOSPH6 CSF3R GNG5 NIBAN1 RPS19 SUPT4H1 SLC2A14 BCL11A KDELR2 SELENOW FAM241A NAPEPLD SERP1 SEC61G RPL15 PDE3B HSPE1 RBBP4 GPBP1L1 TIMM13 TUBA1A NUDT1 CD82 ATP5PB RSL24D1 RASGEF1B SEPTIN9 P2RY8 TMEM184B HSP90AA1 MFSD2A ORC1 METRNL DDX24 ASAP1 SRSF10 HNRNPA1 HDC RFTN1 MAPRE2 HPSE UQCR11 MRPS14 HIVEP3 TIA1 IL21R CSNK2A2 SYNM RPS10 NDEL1 MYH9 RPL19 FRMD4B PTPN22 FAU TMSB15B LAG3 LARP4 TXNIP TBC1D8 ATP6AP1 NCKAP1L SPI1 IRF4 LRRFIP1 POLH ATRX EPN2 SLAMF8 EEF1B2 EHMT1 ARHGEF6 GSK3B MYDGF SVBP POLR2E SLK SLC15A4 DUSP5 GADD45G SNAP29 CYB561A3 RNF220 SDHC HPGD DHRS7 AK2 MT-ND4L ACTR2 MT-CO1 CST7 LMO2 DMXL1 RPS11 HMGN4 DNAJC19 BOK THOC2 HTRA1 RPSA2 RNF166 PPP1R3C CDK5RAP1 CHURC1 EIF4A2 COX7A2 ABI3 MRPS21 CYB5A MACF1 HEXIM1 GIGYF2 PSMA6 DTX2 RPS6KA5 PLK2 SEC61A1 AP1AR POMK PSMD12 CCDC6 HHEX ARHGDIA SLC35B2 KLF12 PLK3 RPS13 NPEPPS TCF7 ARFGAP3 GNLY PABPC1 CKB ITSN2 RPS27L FARP1 MYL12A DOCK10 TBC1D4 DGKD SUMO2 RPS24 MARCHF8 CREB3L2 LAPTM5 TENT5A ITGA2B SLC24A4 COX5B HIVEP2 KDM7A ANAPC13 TMEM123 MLF2 PGLS FBXO3 GLO1 PRDM1 VPS13A PKLR RORA AUP1 MORC4 HNRNPAB DEDD UTRN PIK3AP1 HMOX1 MSMO1 HELZ FXR1 ANKRD28 TNFSF10 RTN4 ATP5MJ POLL NDUFB2 IKBIP PFN2 N4BP1 RPL24 RASSF5 CD3D KLF13 PNRC1 MYLK DDX5 REXO1 RGS1 HAGHL TPT1 DGUOK P2RY4

Column: mmc4.xlsx-T_and_NK_cells-gene
Genes (1141): TBK1 ATP6AP2 APBB1IP HSP90AA1 METTL6 IRF4 VAMP3 GATM TAGAP TLN1 SUDS3 PSMB6 UXS1 HMGN1 FCER1G SRSF11 ZC3H13 CNBP EBAG9 ITSN2 BEND7 ARL6IP5 ANKRD44 TRPC4AP MLF2 SRP14 FASLG MYL12B TCERG1 UBE2J1 UBA52 IKZF1 TCF7 RRAS MT-ND6 TFPI TNFRSF25 SMNDC1 MBP RASGEF1A PDE4D RASA3 ANP32E CCNL2 TMED2 BRD1 PHF12 ANKRD17 HNRNPU MTMR10 BASP1 LAMP1 ELMO1 CYCS COPZ1 CD7 EML4 ID2 SLC22A3 ARID5B DDX3X COX5A CNOT1 TBL1X FKBP5 GLO1 RPS28 RPL3 SH2D1A MYC SYNCRIP ARHGAP24 CD3E PTEN MDN1 ENSA CCND3 RACK1 SNRPF CAPZB PIM1 PPP2CA RPL37 WNK1 TGFBR2 MYL12A B3GNT2 RPL32 ATP5PB ITPKB KLF2 OSTC DENND1B RPL11 TNFSF8 RPL7 MTSS1 AKIRIN2 EXOC3 ABTB3 OAT IL7R PSMD7 SMCHD1 OGT NCOR2 PAIP2B LDLRAD4 S1PR1 DAD1 RPS6 DDX17 COX7A2 N4BP1 SF3A1 NFKB1 PIM3 XBP1 NUCLEOLIN RILPL1 LY6E RMC1 SLC38A6 PFDN2 POU2F1 CSRNP1 LBH PSMB1 HERC1 GPR171 ATOX1 UBB GATA2 CALM2 IL10RA CST3 TPM3 MSN SMC4 FBXO34 HECTD1 H3-5 CHD2 PLEKHB2 ACSL3 ZNF706 GRK4 BLK MAP1LC3B EOMES RAB10 TRAF3 BCL6 PLK3 MBNL1 NSA2 PLCL2 EIF5 GCC2 RBM26 UBE2F SIPA1L1 ANKRD39 TIPARP MCL1 PFDN6 PIK3R6 DDX5 PSMA3 SKIL CALM1 BHLHE41 RBM10 COX4I1 PCF11 MAP3K5 PLCG1 EIF5A2 LAP3 RAPGEF2 SDF4 DDX24 S100A10 HM13 JARID2 PDLIM5 ARF6 MRPL17 CSNK1D ITGB1 MPHOSPH8 NFKBIA PDIA3 DKC1 RUNX1 REL SLC43A2 DOCK10 ELL WIPF1 PTPN2 LY75 ASH1L EIF5B ERN1 SPCS3 RPL5 LAMTOR2 FGD3 TRIM8 DOCK2 SQSTM1 STIM2 CCT5 NME2 MCTP2 CCR7 EIF4EBP1 SLC23A2 PPIL4 SH3BGRL3 LRP12 LAG3 SNRPD1 NFKBIB CNTRL CLCN5 RPL15 OTUB1 MT-ND5 RPSA2 STK40 SF3B1 PIK3R1 MGAT5 DYNC1H1 RAB8B MMD EDC3 SELENOT CTBP1 ALDOC HDGF YWHAH NDUFB9 HDC COX5B PUM1 ARPC1B SLC16A3 NR1D2 TIMM10 RPS13 ATP6V0C RGS1 ADD3 RCSD1 ZEB1 SUMO1 INSRR OAZ1 UBASH3A ABCC1 CRY1 CST7 UCK1 NPM1 SPTY2D1 MAP3K7 COX6A1 NDUFA13 PIP4K2A ENO1 HERC2 PLSCR1 CRTC1 R3HDM1 SF3B5 MACF1 RSBN1L ACAP1 RPL35 SNRPE TMED7 PRPF40A RPL6 CCPG1 CD82 NRIP1 GRK3 CELF1 PSMB4 SPEN RASGRP1 CDC5L RPL29 FUBP1 RPL27 SIK1 NIPA1 TAOK3 NDFIP1 GNG5 ETV6 RPL39L ZBTB38 EFHD2 NR4A1 DNAJC19 RPLP2 CCDC12 MITF MYO1G STAT4 CDK2AP2 VAPA ABCG1 YTHDC1 DUSP5 HSPA8 HERPUD1 GNAI2 RPS24 COX7B SPTBN1 PFKP EIF4A2 BTBD1 OSTF1 EIF3B SNRPD3 TNFRSF1B SLC29A4 NDUFB7 BCL2A1 NOP56 MBNL3 CCND1 TPR OSBPL9 RPL21 TLE4 ZAP70 PELI3 RILPL2 MSL1 CAB39 TBL1XR1 CLK1 LYAR GALNT1 RHOA ARGLU1 FYCO1 ATG12 ARPC3 UQCR10 ESD CWC22 PLEKHA1 RPL22L1 PRPSAP2 RTN4 ITGB2 SEPTIN7 SLC35A1 LUC7L2 GTF2B ACTN1 HYCC1 SSBP1 MTG1 RAP1B EIF3G ARHGDIA MAPRE2 METRNL RSL24D1 UBR5 NEK6 CYTIP PPFIBP1 CRIP1 RPL13 GNAI1 RPL23A RAC2 RSRP1 MAFK CCL4 RASSF2 CCNI IFNGR1 CREBBP SUB1 XPO1 ARHGDIB TOMM20 PPP2R2D RPS16 INPP4A SP1 LBR SLC25A24 DNAJB4 PDCD5 BTF3 RBBP6 ACTG1 PPP2R5A CHMP4B CD44 KIAA1671 SYF2 DTX2 MPHOSPH6 RPL9 RPL12 AKAP9 PIAS1 GLCCI1 S100A11 URM1 CRLF2 PHTF2 RPL14 LUC7L3 JAK1 TNIP1 LCP1 CNST MT-CO1 PSMC5 RANBP9 PGAM1 HSPA9 CTSD GSTM3 CD164 PNRC1 CTLA4 COG7 FOS ATRX EIF4G2 CDC42SE1 DNAJC1 SUMO3 AKAP17A CCDC88A OSBPL3 HMGCR LGMN HK2 UBL3 ARPC4 GNAI3 UHMK1 FNBP1 UPF2 MARK3 WDR3 LEF1 TMOD3 EZR CDV3 ARHGAP45 MYLIP NUCB2 B2M NRK CNN2 GRK2 RPL35A CTSC TAPBP TM7SF3 BCL11A SUMO2 MT-ND3 SMARCA2 MGAT4A FAM107B GRAPL CD48 SLA PPIA RPL37A SH3BGRL UBXN2A ARID4B SPTSSA GATA3 NACA KMT2E TUT4 RPL22 RPL24 VAV3 HIVEP2 ACTR2 TCOF1 UBE2L3 RPS14 SPOPL RPS23 GAPDH TET2 PRKAR2A TNFRSF9 RORC PTP4A1 HSPE1 RPL23 RIOK3 FKBP1A GPX1 CD81 HNRNPA3 SVBP CLINT1 G3BP1 MAPRE1 LDHB ATP5F1D CEBPZ PPP1CC PRELID3B UBAC2 TENT5A CD8B2 REEP5 FLI1 MRPL51 LRRFIP2 RPL26L1 COTL1 NR1H3 DSTN EIF4B ZYX YBX1 TGFB1 FMNL1 ZNF326 SLC25A3 RPL36 GRAP2 BATF ROCK2 FXR1 ITPR2 SOD1 MRPS21 TNFRSF21 MICOS10 PLAC8 BCL11B SLC25A6 BRWD1 HSPB9 ROCK1 CD8A TNFRSF4 ATF4 RPS10 EDF1 CARD11 GZMA RAB27A RNASEK RUNX3 SYTL3 XPO6 NOTCH2 EIF3F ELF1 ZBTB1 FYN NMT2 CASP8AP2 RPS15A MAMLD1 ODC1 AIMP1 ARCN1 IRF2BP2 SYTL1 IFRD1 IQGAP2 ETS1 XCL1 NFKBIZ UBL5 YWHAZ PTDSS1 UQCRHL RPL7A PHF3 SAP18 TALDO1 RERE DDX46 RPS26 PIK3CD IL21R TRA2A PRR5 KRAS KMT2C HHEX TXN PTCH1 ATP2A2 PITPNA ARPC5 GPR18 PMAIP1 TARP SCAF11 RRS1 IKZF2 C1QBP ATP2B1 RPL27A SERF2 TRIB2 RPL10A PTRH2 MORC4 SEMA4D ICOS SBNO1 ZMPSTE24 PTPRA STK17B NFKB2 CD3D TIAL1 BLCAP GCLM TOMM7 FOXO1 RPS20 PNN NUCKS1 VIM RPL18A SSR3 MANF BNIP3L ATP5PF RPL31 RB1CC1 GPR65 TPT1 RPS11 CBLB MGAT1 POMP RPLP1 MCTS1 B3GNT5 SRSF5 NDUFC2 ARF1 IL2RB SRSF2 ERRFI1 SMARCE1 HSP90B1 BMP2K TRAF1 GNPTAB NHERF1 KLF6 SINHCAF AMD1 MAP3K1 SAMSN1 SET HS6ST1 EIF3H RPS21 FAS NAP1L1 KPNA4 CTSZ PRP4K WASL MCM6 CUL3 PSTPIP1 ABCA1 SMC3 CMIP SEC62 RPL38 MTPN TMEM123 CCDC6 MRPL9 HVCN1 CD63 SYNE1 ARFGAP3 ATP5F1B MYH9 PIGBOS1 DNAJA1 EIF3L SLC4A7 TCF12 MT-ND4L MYL6 RAB3A NDUFB10 JUND TMSB4X TSC22D1 HNRNPD UNC13D DMXL1 FOXN2 HNRNPDL PRKD1 IL2RA RNF166 THOC7 RBM39 FRYL ARPC2 RPS17 GNG2 CALCA HSPA5 DGKZ RASSF1 COXFA4L3 ARHGAP29 PABPC1 FASN SAR1A ARAP2 THOC2 HK1 RPS2 MT-ND4 NDUFA10 SCIN PFDN4 SSBP3 PRDX1 PTPN6 PTPRE SNU13 RPS12 PLK2 ARHGEF3 SKP1 TOMM22 TMED10 ARPP19 LSM14A NT5C3A RPS8 SRSF6 DAZAP1 SEC61B WSB1 SAT1 TUBA1B SLC6A6 CDK6 HSBP1 NDUFAF8 COX6C CD74 NDUFA5 PTBP1 ATP1B1 TNIP2 GNS NUDT16L1 TSC22D4 FBXL2 CUL5 TNS1 THRAP3 CDC42 KLF13 TIA1 ANKRD28 PTP4A2 SELENOS COX17 EHMT1 MRPL44 GAB1 KIFBP BTG1 CCNL1 VDAC2 RAB14 PTGDR CDK17 VPS13D FBRSL1 EPN2 STK10 DNAJA4 USP47 TNFAIP8 BTK FHL3 BAZ1B EEF2 AHR CWC15 NR4A2 IGF2BP3 RPS27A IRF1 CD47 RPL4 GNB1 AP3S2 RBM3 RIPK1 P2RY8 HNRNPAB RPL17 CCNG2 TMEM41B WAS RBM17 HIF1A ITM2A ZNF704 GNL3 INPP5F TNFAIP3 TPP1 STIM1 ARHGAP30 GIGYF2 SRSF1 OGA PDE7B H3-3B CEBPD ATP5ME BAK1 WAPL SSR2 HDAC4 CD5 COX7C CYRIB ZC3H15 MEF2A ZNF593 PTPRC LETM1 DUSP10 SETD5 C1D NAP1L4 DDRGK1 RAB20 ITPR1 MT-ND2 ZFC3H1 TNIK JMJD1C SNTB1 PSMD4 CORO1C ARHGAP15 TMEM131 SMARCA5 SLC25A25 KARS1 ATP5PD PALS2 MRPS12 TMBIM6 USP45 CDK11B DOT1L HTRA2 HSPA2 IL2RG PNISR SERTAD2 TNRC6B SLC7A6OS CLIC2 ANKRD11 YBX3 TOMM40L FTH1 COXFA4 RBIS EVL CYBA MATR3 SERBP1 CXCR4 MAGOH DEF6 CD83 SLC35B2 SF3B6 DDX6 HNRNPA1 CD28 EP300 CHCHD10 PSMA1 LIMD2 IL18R1 NOP58 SGPL1 IL16 PIK3CB H2AZ2 PCM1 EIF2AK3 PIK3R5 ZNF644 ACTB LCP2 UBE2H TIMM13 LPAR6 SATB1 NCOA3 EIF3E FAR1 SDHD MT-ND1 LFNG SLC2A14 IFI30 HNRNPH2 PSMA6 HMGB1 ADSL PGK2 RPL30 UBE2Q2 PDE3B SH3KBP1 RPS3A LRBA NDUFS5 RBMXL1 MIDN LYN GADD45B SLC45A3 MYCBP2 PKLR RPL34 CA2 PRELID1 UPF3B RPS19 BMS1 PLEK UBR7 ARF4 PWWP2B MT-CO3 RPS27 ADSS2 LRRFIP1 ADCY7 ERH HMGN4 TXNIP U2AF1 COX14 HSP90AB1 SRSF10 NMRK2 NUAK1 STAT5A PARK7 DHX36 SEC13 RPL36AL CDCA4 JUN AGTR2 SEPTIN9 RAB29 NBEAL2 BZW2 ACBD3 WBP1L CYRIA PCSK7 ATP5MC3 SERP1 ADNP USPL1 MAPK4 ITGA2B INPP5D DNAJB9 RPL8 FAU CDKN1B GOLGA4 EIF2S3 RNF11 TIAM2 TSPAN14 TOMM6 CSNK2A2 PSMA7 ARID3A RPS3 GNLY RUBCNL ATAD2B PCMTD1 RASAL2 ARHGAP27 EIF3D ETS2 DNMT3A ATIC ARHGEF12 DUSP1 AGO3 BTF3L4 ITGA4 PKN2 PPIB PREX1 GFPT2 IRAK2 ANP32B SERINC1 NIBAN1 IRF2 MYO9B GPATCH4 EEF1A1 ZEB2 HPCAL1 EVI2A LPIN2 ANXA11 BIRC6 DEK NDFIP2 ZFAND5 EHD3 PSMB2 TOP2B HEXIM1 RPL19 ANKRD13A PPIG NDUFB2 RPS29 RAB11A POLR1F CREM EIF3I ZFP36L1 PPP1R12A NOP53 CD247 BIRC3 NDUFB5 STAT3 IL20RA EIF3M ST6GAL1 MT-ATP6 LAPTM5 LIMK1 CACYBP YWHAQ RPS15 RPS4Y1 MT-CYB EEF1B2 MT-CO2 CFAP20 SLK SEC61G RPA3 SOS2 SLC25A5 TAL1 MARCHF6 EIF1 MTMR3 ANO5 RNF130 RORA PGLS QDPR SERPINI1 STMN1 CCDC88C UTRN RASA2 FOXG1 RC3H1 ATP5MF SNX10 XPO7 BHLHE40 POLR2L IWS1 SEPTIN6 EEF1D MID1IP1 EIF3J PTPN22 CDC25B HNRNPA2B1 CHD7 SSH2 RPLP0 NFATC3 CHURC1 GSK3B RPS7 GPR183 HIPK3 JAK3 LAPTM4A ZNFX1
